Paper: PMC6861877
Source: Rummagene, which extracts columns of genes from supplementary tables. Genes are given as human symbols even where the study used another organism, and not in the table's order.

Column: etm-18-06-4303.nxml--Hub_node
Caption: other module had 14 nodes and 91 edges (Fig. 5). Finally, as presented in **Table III**  Hub nodes in the network of differentially expressed genes in type 2 diabetes mellitusGNGT2UBE2D1GRM1GPSM1CXCL9NTSP2RY1RNF41
Genes (8): NTS, P2RY1, UBE2D1, GRM1, GNGT2, CXCL9, RNF41, GPSM1
